Paper: PMC3872391
Gene lists read by software from the paper's tables and supplementary files (Rummagene). Names were converted to human gene symbols, whatever the organism studied; row order is not kept.

Column: CDI2013-265608.nxml--Chemokines
Caption: Cultured BM MSCs produce many soluble factors known to be important for HSC maintenance (**Table 1**)  Major cytokines and chemokines produced by BM MSCs regulating HSCsCCL2CCL3CCL4CCL5CCL7CCL20CCL26CXCL1CXCL2CXCL5CXCL8CXCL10CXCL11CXCL12
Genes (14): CCL3, CCL2, CCL26, CXCL1, CCL20, CCL7, CXCL12, CXCL10, CXCL8, CXCL11, CCL5, CXCL2, CCL4, CXCL5
